Paper: PMC4737403
Gene lists read by software from the paper's tables and supplementary files (Rummagene). Names were converted to human gene symbols, whatever the organism studied; row order is not kept.

Column: PRCA-8-982-s005.xlsx-3_3_Putative_IDs-Gene_Symbol
Caption: Supplementary Data ‐ Table S3 ‐ SELDI profiling  Click here for additional data file
Genes (16): A2M, APOA1, APOA2, APOA4, B2M, FGA, IGFBP4, RNASE4, SAA1, SAA2, SAA4, SERPINA1, SERPINA3, SLPI, TF, TTR

Column: PRCA-8-982.nxml--Gene_symbol
Caption: the value of combined marker panels for the differential diagnosis of ovarian cancer (Table **3**)  Performance of combined marker models for differential diagnosisVDBPAPOA4A1ATSLPICA125
Genes (17): A2M, APOA1, APOA2, APOA4, B2M, FGA, GC, IGFBP4, RNASE4, SAA1, SAA2, SAA4, SERPINA1, SERPINA3, SLPI, TF, TTR

Column: PRCA-8-982.nxml--Marker_1
Caption: the value of combined marker panels for the differential diagnosis of ovarian cancer (Table **3**)  Performance of combined marker models for differential diagnosisVDBPAPOA4A1ATSLPICA125
Genes (5): APOA4, GC, MUC16, SERPINA1, SLPI
